Paper: PMC10104878 (part 15 of 99)
Source: Rummagene, which extracts columns of genes from supplementary tables. Genes are given as human symbols even where the study used another organism, and not in the table's order.

Column: 41419_2023_5788_MOESM3_ESM.txt--Unnamed_57
Caption: on five independent GBM expression datasets for all the human TFs [33] (Supplementary Table **S2**)  Supplementary Table S2
Genes (1029): BAX AGPAT2 MGAT5 DCST1 GRIN3A WDR20 SSTR1 CPSF4 ECE1 MED25 CALM3 TIMM50 CDC50B PRKCA MYL11 VPS52 B3GNT6 EPHX3 ZNF518A ADHFE1 ANAPC2 BAZ2B RANBP2 CCAR1 KPTN CERCAM INTS15 PPRC1 ZZZ3 SORBS3 MGAT3 MED17 PABPC4L SLC17A4 ATF7 BTNL2 RALGPS1 SOX21 TNFRSF13B SACK1B MISP ZNF507 APOA1 SYNGR4 SLC28A2 CSRP2 ACACA NAP1L4 KPNA1 PHF2 NT5DC2 NOTCH1 KIF12 ACP6 ARMCX6 CAGE1 ATP5PD ZNF426 MBNL2 ZNF180 AGR2 EFHC1 NMD3 NKX2-5 YIPF6 CAPN7 TRPC4 F3 CAV3 CERT1 NLGN3 NAP1L1 NUSAP1 CCDC106 RASA3 POGLUT3 NPFF PSMD4 ARAP2 PRSS23 LRRC8E NDOR1 OLIG2 PRP4K ALPP C12orf43 CENPQ CCM2L UBIAD1 LAPTM5 MKS1 CUL5 CDKL2 CIC RELB EPS15L1 SI PIP DDX18 G6PD KBTBD7 SOX3 ATXN3L SLC20A1 TICAM1 ALOX5AP H2AJ CCL28 UGT2B10 ANKRD46 PIGR NANOS3 CLCC1 DYNC2I1 FAM221A RBM25 TCF4 CARD8 HENMT1 CCKAR HNRNPH3 SNRNP200 TAPBP POLR1C MKRN3 MS4A3 NPR3 PGBD1 SASS6 TCP11 SACK1C ANKRD12 PRELID3A DHX57 ANKS1A MNX1 N4BP2L2 GTPBP8 RHBG SPDEF PPP3CC NOP56 SLC38A9 HOXB2 SEC61G GRSF1 PNISR ZC3H4 TRAF5 KDM3B ACP5 TENT4A HERC6 ZNF572 CPNE7 PLCE1 MAN2A1 ACTL6B HOXA1 SLC51A TMPRSS15 KLHL7 ROBO2 KMT2A ZFP2 PPP1R8 PRR5 MET NACC2 EDC3 NME9 SUCO PSMB9 WDR5B MTOR MIDEAS WHAMM SUMF2 GMEB1 WNK1 NLGN1 ERBB2 TBX5 RARG BCAP29 SRP54 SAPCD1 GPR108 TMEM117 RASA2 GPT SNTA1 HAS2 ERO1A ZNF875 TMEM161A OR2H2 UBA5 HERC2 ATP11B CAMSAP2 HES6 TGFBRAP1 TMEM41B KLHL42 FASTKD2 CNNM3 AVP HCLS1 TCF7L2 B3GAT3 ZBTB39 MRPL36 CREB3L4 IDUA CIBAR1 MTREX GPATCH11 TIGD1 CASR INTS14 BCL11A SIDT1 UBE2M ODC1 KLF15 CEP89 COL3A1 ZNF143 BLOC1S1 ZBTB11 KDM5B ESF1 ARHGEF12 CXXC5 PIP5K1A SLC24A5 PTPN6 ZNF331 PLAU RB1CC1 CEP295 ZNF227 PHF14 OR2S2 AGTRAP ARMC6 ZNF484 SOX12 PKD2 ANXA9 PLOD2 ZFP62 P2RY6 NCR2 MBD3 PODN ASPM ZNF423 USH2A SQOR DNASE2 HOXD3 MDFIC NISCH GPR17 DPM1 DPEP1 GPR137C CLEC10A PRSS8 PLSCR3 CHD9 LEPROT SPRYD7 GPATCH2L IZUMO4 UBA2 MTPAP VASH2 ETV6 MPP1 HOOK2 CCND2 DLX6 RIMKLA JADE3 HLA-DMA TOP2A CHRM4 C1orf116 PDLIM5 PAPOLA CDK3 DNAJA1 SPIN3 ZNF606 ACTR3B OR6A2 COL10A1 CRTAC1 ZNF562 MAZ USE1 RAD21 LRP4 CHERP RIN2 RREB1 RMI1 TRIM17 KIF2C SEC22C ALX1 CHMP2A ZBED4 DDIT4 GABPA MYOG ARVCF L1TD1 LAD1 MMP14 AASS NPAP1 IL26 RAB5B SPTBN2 C9orf78 DUSP1 IP6K1 KLK12 RBL1 HLA-G HS2ST1 MBTPS2 TRAF3IP3 IRF2BP1 ARPC1B RPLP2 TECR BAZ2A SERPINA6 POU2F1 MYB TRIP10 AP4B1 ANKRD13B ZNF555 NIPSNAP1 SCLT1 MARK4 ZKSCAN5 ZNF620 EIF3H GCN1 TSLIG3A FOXRED1 COIL MARF1 PRTFDC1 SCP2D1 MAPK8IP2 ZDHHC22 SPOUT1 RBMS1 MAN1C1 SLC4A9 PEF1 FCRLB ATAD3C GAPDHS HNRNPD COL8A2 TUBB2B SYNE2 TAF9B QRICH1 SERPINB3 GPLD1 SPINK5 ARMC5 MTF2 UBN2 TNK2 U2AF2 CD6 MYOM3 ERCC1 SLC35F1 SLC45A1 YES1 MYT1L ATP13A4 SYCN GRTP1 ABCB11 ELL2 PCDH11Y IFITM2 ZNF284 PPP1R10 CCDC137 BCL10 AP1M2 TRPM2 OLFM4 MEAK7 SRSF4 KCNG1 SLC52A2 PROSER2 EIF3B LSM14A DTX3 OR1J1 MED4 ZSCAN9 CLK4 TMPRSS6 RAD54L PDGFB GTPBP3 CRHR2 CDK5RAP1 NOP58 NFYB ESRRB TTC17 SS18L2 MYH14 LRRC66 DPY19L1 ZNF117 SLCO4C1 SOCS4 CBLN1 DDX46 KIF3C PRR15L SORBS1 ZC3H12A TMC5 INPP4A PAIP1 PRDM12 AIRIM SCML2 ETHE1 GRIN2D LDLRAD4 EFCC1 IL34 MACROH2A2 PINX1 KRT15 ZNF813 SYT15 SLC8A2 ZKSCAN1 SERPINA7 GTSF1L ADRA1D POLA2 MBD1 FAM107A ZNF625 RPGRIP1L PRDM1 HAND1 MIA3 KCNJ15 ZNRF4 CEL MUSK NFATC4 NR2E3 XKR6 SP100 GALE OR2B2 ZC3H11A SETD5 TNIP2 SNX25 ADRB3 SUZ12 BRAP HOXB3 FOXJ3 HAPLN1 MLLT6 RANBP6 ELOVL2 YPEL1 LINS1 GRIA2 HIRIP3 SLC2A9 MYH4 TRIM38 ENTPD1 SULT2A1 CDYL BCHE FERMT1 PUS1 IRX4 METTL25 RBPMS CXCR5 ZNF417 RTP1 UACA CCDC178 PITX2 SKA1 KDELR1 SERPINB10 SFSWAP ATAD2B ZMIZ2 RBPMS2 IFT172 FIRRM PRKG2 HPS5 CLEC4M ZNF615 SERPIND1 BBS10 PPP4R3B ZNF101 ZBTB43 ZKSCAN8 MAN1A2 SARDH TRIM35 CDC42EP1 SCN3A MYT1 OR10A7 TM7SF3 SAMD4B ATP2A3 CYP20A1 MLC1 TNPO3 ZNF544 ZNF20 CREB5 IFT52 TNPO2 ZNF154 ARG1 CASP8AP2 RTTN NKX6-1 GPRASP2 HNRNPA0 DCAF7 PPP1R26 LBH RBPJL TMT1A IKBIP CCR2 METTL4 RECQL5 OTUD7A HNRNPR ABCF2 PRLR MIS18BP1 EDN3 RPL3L CNOT3 RNF220 CDH16 ZNF256 HDHD2 CALCR GOLGA4 CPLX2 RIPOR3 KAT2A SHLD1 TLN1 PRM1 E2F5 PRPF19 HMOX2 NOP16 LATS2 FNBP4 HIVEP1 FBXW5 ARL5B OR6B1 KLHL17 DPYD SLC5A1 ZBED5 NRBF2 NUP35 KIF2A CDC42EP5 ADRA2B VARS2 PFAS ZNF540 PLP1 ATOSB CASKIN2 FGF17 TMEM184B SUGP2 NEDD1 PBX2 SF3B4 PKP4 DLEC1 IFNA7 EGF ZBTB35 OR51A7 NELFCD TMEM184A UHMK1 VAX2 CCIN S100G B4GALNT4 CRYBA4 CYP4A11 TULP1 SLC1A3 TMEM125 VEZT PDLIM4 ANKLE1 BTG2 WRN GPATCH1 TMEM126B KRT7 SLC44A4 ALX3 ABHD2 HMMR GPRIN3 ZNF207 NALF2 NONO EDC4 LATS1 LPA STIL MALSU1 LRP2 CLCN4 DHX35 IGSF9 RAB3IP R3HDM1 NOS1AP SPDL1 ATRX SRRT ACTL8 EIF2AK3 ZNF85 ASXL2 C10orf88 C9orf85 ACP2 GART F2R ZNF175 ABCA2 CDK17 CCDC97 LOX NVL GNG10 SPPL2B BBC3 THRAP3 ZNF189 EDEM3 ZNF232 CCNL1 CD24 OR10T2 TAF4 MYO3B PLSCR2 SH3BP5L TPST1 CDH4 MED14 CHRNG LY6G6C ADH6 FURIN PDP1 MCC UNC5D E2F1 EGFL6 MCCC2 HCRTR1 DRD3 GNL2 RAD51 GEMIN6 RANBP17 CCDC81 ESS2 SARM1 STON1 STH HOXC4 TPRA1 SOBP HAUS5 BLM PEX10 KRR1 EMILIN1 SCN11A PIGW TMEM45B MAN2C1 MPHOSPH8 RANGAP1 SREBF1 NAPA TBP SYNJ2BP MSL1 KBTBD2 PGR GLA DONSON PRIM2 BTNL3 PYCR1 ACVR2B PAX5 TAF15 ATP2C2 SLC6A4 BRD1 CDHR2 GAB1 SPHK2 RPS6KA4 IL1RAPL2 SEH1L TAF1A SMTN ZNF708 CLCN7 VAV1 P2RY1 MAK RPS19 CIMIP5 JAKMIP2 ANKRD17 ZNF664 SLC6A1 TMEM131 MYH9 DLGAP4 MOSPD2 APOBEC3C CNOT4 SERPINB5 ITPKA SMG6 PLOD3 PDE7B URI1 ZNF24 ZNF136 KCNJ10 CRYBB3 RPE65 KIFC3 CACNA1B DENR NMT1 ADAM29 UBE2D3 LYSMD3 EED DEF6 SPATS2 GTF2B LASP1 HOXA4 XPO5 DICER1 PRKACG H4C4 NPHP1 PRR15 CYP2C9 PROKR2 SOX2 CEP290 BYSL PTGER1 CCDC124 SLC16A9 BOLA1 NPY FABP7 SMYD4 MKRN1 CLDN14 ZNF260 TPX2 THAP10 PCDHGC5 ADM2 AMMECR1 SMC4 EZH2 USP24 CCDC198 NOCT SYT10 MRPL13 TM6SF2 ZNF329 BLTP1 ZHX3 ZNF195 GYG2 PEBP1 ZNF197 CD1B PAK5 TNS4 ABCC10 MAGEF1 DGKQ ACTL7A ADGRG6 HTR3A BCLAF3 NXPE4 ZNF530 CEP95 B3GLCT ZNF333 HNRNPA1 MYD88 HCK H3-3B GPR68 TCERG1 SF3A3 RBM5 SUGP1 C2CD4B NCAPH2 RNF130 DHX9 IFNAR1 ZNF114 CEBPB E2F6 ZNF397 AP2B1 HGSNAT GIGYF2 LILRB3 CYP17A1 SMARCA5 GALNS IVL CBX1 TRIM22 BARX1 KBTBD11 CAMK4 ANKS3 CSF2RB ZFYVE26 MC2R ZDHHC21 ZNF831 ZNF7 RCAN3 MDFI HRH3 PEPD MED12 SLC25A39 KLK4 SLC6A12 ZNF529 MAPRE2 PPM1D CNR2 PPP1R2C ZDHHC11 RSBN1L SMAD6 HCN2 TBL1X HDAC2 ADAM15 GIPC3 IL17B GATA1 CLDN16 ABHD17B PPP2R5C MAP3K10 ZPBP KMT5B TMED3 SMPDL3B TCF12 MPPED1 ZNF318 GTF2H5 UBE2T DPYSL4 ASB1 TFAP2C ALDOB UNC93B1 ABCA12 FDPS CLOCK MSRB2 ANKRD23 PLA2G2D MUC5B CCNJ SOX11 EVX1 DIO2 SAP30 U2SURP COL4A3 ERH FICD CD37 TRIM47 MUC4 EN2 CIMIP4 ANO6 BTBD2 PRDM2 CYBRD1 P2RX2 CTSO C4BPA TRIM52 TEP1 ZNF292 ZNF775 STXBP5 NR5A1 MAFG DBT ART1 HERC1 VSIG4 H2AZ2 USP36 TMEM259 AKAP12 RAB11FIP2 TTC22 MFSD8 C19orf18 COL4A1 ZNF701 C5AR1 SLCO1B1 TRIM10 IFI30 ATF5 HPS4 NOTCH4 IFT81 CFAP206 SLC30A9 FBXO28 ZNF83 MAGED1 IL6 RNFT2 SALL3 ZNF684 ASB4 AFG3L2 KLK10 PTPRM SLC4A2 ATM CD163 DR1 MAU2 AKAP17A FCRL2 KDM1A RPAIN PDE6A NEUROG1 DIPK1C TRIM33 ANKRD33 ODF1 VIPAS39 ZNF662 MAGEC2 NARF ZNF274 LCP1

Column: 41419_2023_5788_MOESM3_ESM.txt--Unnamed_58
Caption: on five independent GBM expression datasets for all the human TFs [33] (Supplementary Table **S2**)  Supplementary Table S2
Genes (1022): ERC1 PSMA3 RNF111 GPR4 MGA PNPLA3 ELL2 IKZF1 GDI1 PIDD1 CEBPB HCN4 CEP78 TOMM70 WASF1 ZNF620 RAB25 CBX4 BBC3 IMMP2L ZNF519 IFT54 UBASH3A WDR89 GOLGA2 SGMS1 DACH2 AHCYL1 NME4 VASN TSEN34 ZNF253 REV1 LANCL1 ELANE GTF2F2 DCAF7 RINT1 CACNA1G ARHGAP9 TRAPPC2B SLC10A3 PRB4 TBX15 E4F1 ZFP14 ARID1A NOP16 NASP NPBWR1 CHST13 DGCR2 ZNF37A RRP12 CRMP1 ARAP3 VPS13C CALM1 ADRA2B MAP1B LIN28A PAK4 ZNF81 TARBP1 WDFY1 ZNF317 CFAP410 OBSL1 ADAMTS12 APOBEC1 TTPAL SYNM AURKB ZNF200 DMRTB1 VENTX MRGPRX3 RAB36 ZNF254 APBA1 ALDH3B2 NOP9 HOXA6 PAGE1 ANGPTL2 ZSWIM8 CCL1 SMCHD1 PRPF39 SUV39H2 SMAD4 HAUS7 DCAF1 BCL2L10 PELI3 PTPN6 MIEN1 SLC7A8 ESRP2 CAPN6 PLEKHG6 HCFC1 BTAF1 SLAIN1 PRG2 AGPAT4 ZNF239 SCAMP4 HHLA1 ZSCAN1 CCDC93 DOCK9 POLR3F ZNF177 OR10Z1 POLR1D PDCD7 PSKH2 ILF2 MCF2 RTL10 CDC25C VPS16 FGFR4 MZT2B CCND2 ZBTB39 CRYAA ESRRG GNL1 PKP3 PGM2 YEATS2 SERINC3 RECQL5 TAF15 CACNA1E IGDCC4 ASAP3 SPATA2 LAPTM4B P2RX2 INTS2 ZNF146 SLC25A38 ETV1 ZSWIM5 CEP104 CDCA7L TRIM6-TRIM34 TRO POLH TIMM44 STARD13 HOXA11 PCBP4 TULP1 ZNF248 LRP4 NEUROG1 MAGEA3 IFNL2 IGSF8 ZNF20 LRRC40 ADH5 DENND1C ISM1 DTX4 SLC25A36 SRGAP2 KIAA0040 DMAC2 ZFP82 GTPBP3 UBXN4 THAP9 MAU2 ZNF23 CENPU NAMPT CCDC174 SCRG1 STAP1 NUDT4 SMAD9 RBBP6 CXCR5 BMP10 PHYKPL CDK6 NELFA DPY19L2 RBM10 CABIN1 BRIP1 BRPF3 GPR176 KCNA2 ADRB1 CTSA GRAMD1C PER2 AK7 MT2A RNF207 SCFD1 ZNF490 STAG2 AASDHPPT SNX33 LIFR SEMA7A NOP14 POF1B RAI2 DLX4 ZNF566 GPBP1L1 HDX FANCE HEATR1 TASP1 GRIN3A HDAC1 SRGAP3 MSMB BTNL3 DVL3 PDZD7 ZFP64 ASIC4 ZNF547 GRIN1 IAPP BSG ZC3HAV1 WDHD1 TIMP1 SLC25A1 SMG1 HDAC3 APOL1 CRYBB3 ART3 ALX4 CDC42BPB OTULIN ADCY2 IL7R PHOSPHO2 XPO5 METTL16 TMEM178A OR7C2 KRI1 HDAC9 VMP1 SPRY1 FKBP14 ACTL8 DOK3 USP5 BRWD1 CMTM1 CMTM4 ZRSR2 GABRP KRT6A MED27 TOM1L2 GAS2L3 ELF2 ZNF417 HEATR3 ABAT CDSN TERF2 ACYP1 FAM163A TCERG1 NCF4 GAB4 LCE3C PRDM5 PATZ1 TBATA CD5 SLC6A18 NNMT KHSRP HMX1 ADAMDEC1 TEX13A BAIAP2L1 KATNA1 COL11A2 CBX7 GTF3C6 B3GNT3 AKT1 ZNF567 ZNF30 ACRV1 DPYSL4 KISS1R EFR3B TYR GKN1 UPK1B AQP2 AMMECR1L GYPA RASAL2 SUGP2 IGSF10 CLDN18 NEUROD1 CDV3 CCDC7 LIG3 RNF13 TRIM73 NEMP1 HAT1 ZNF641 SPRTN AVP ADAMTSL3 RAB11FIP1 ZNF415 DDX42 IL20 NUDT5 MASP2 NGRN GNL3 EFNB1 GON4L TCF7L2 TSC2 IRS1 ATF2 PRRX2 KLK8 ZNF207 SEC61G BPTF UBE2S SMPD4 ELOVL6 CXXC4 DLD ADARB1 MAPK8IP3 KLHL29 LY9 SLC4A9 SLC28A2 LSM14A ITGB8 SERPINA7 AGAP4 POLR2J2 ACAP2 CCNA2 SPSB1 PALS1 CHST6 SOX5 ANKRD36B ADAM11 PDSS1 SHISA4 FLT3 HR CCDC124 CST11 TMEM259 GARRE1 RBM15 PCSK5 NRBP2 MPRIP RFX3 ZNF24 PKD2 DUS2 GIT1 KLHL15 MFSD1 COL5A1 IER5 BRD2 CHD6 NONO PHF20L1 ZNF227 RGS14 HSBP1 TCN2 CD79A H4C7 NHLH1 ZNF121 FCMR EXOC6 APC SLC35F5 POU3F2 HOXA3 HMBOX1 GID8 ARSJ ZNF669 SERPINH1 SMNDC1 PDE11A SRSF2 SLC12A3 CLSTN2 PRPF6 ZNF274 HSH2D SPTBN5 PEX19 ATP4B ZBTB7A ARHGEF6 YOD1 PIK3CD FBXO22 NEU3 PRDM10 MMP26 ASXL1 CDX2 CXCL8 CHD7 AHR SSX3 FCAMR TDRD1 ADCK5 SLC30A7 HACD2 ANAPC2 TGM3 ZNF444 GCNT2 ILF3 DGLUCY CCAR1 HMGB3 BDP1 PCDHA5 ZNF428 ITSN2 BORCS6 TRRAP SMARCA4 HNRNPM YBX2 TRPM6 C1orf35 IL23R ZNF155 PKN1 ASB9 PPT2 FAM117B FERMT1 ZMIZ1 ADRA1D GSTA4 NOTCH3 SHMT2 PRPF18 SLC9A1 VEZF1 JAG1 NRXN2 RPRM WASL ORM2 NPRL3 RPS2 ZSCAN4 RIN2 CEP57 OSER1 IL1RAPL1 ZFP30 RPS5 CDC40 DHX29 STMN3 WSB2 IFI27 MGRN1 KCNH4 SCARF2 XPA GJA3 TP63 SEMA3G SREBF2 BACH1 PAX1 TNPO3 MTMR1 HCN2 S100A3 SNAP25 RHPN1 FOXG1 IRF9 FLNA HROB TCF4 FOXS1 RBFOX1 KDM4B ELP1 HOXB6 COMP DKK4 TAF5 GUSB CADM4 MEGF8 SYTL5 ALDH3B1 ZNF471 ATOH1 QRSL1 MKLN1 ESAM CIROZ HSPBAP1 NR2E3 HOXB8 STARD5 PAICS NLE1 SLC35A3 RGS10 MSR1 ZNF287 REN NFATC2IP AOAH PPIB CDADC1 SEMA6A MAFA PRLH ZNF700 MFSD11 EVI5L PRX ZNF148 ATP6V1C2 HDAC5 OR10H1 BCL2L1 P2RY2 TRPV6 ZKSCAN5 MEAK7 KLK1 FNDC3A ZNF441 SNCAIP ZNF430 SPNS1 PRSS8 ZNF606 NCAM1 SKIC2 PPA2 CENPB APBA2 NSMCE1 TBC1D17 MORF4L2 ZNF300 NKX2-1 GHSR APOC3 RNF144A NBEAL2 CHSY1 PIK3C3 SORBS3 CUL3 MATN4 FAM91A1 E2F7 TBC1D9 PDE5A GPR139 ANGPT2 TMEM230 DCAF13 PTCD3 RELN LIX1 AMOTL1 PLIN1 ACIN1 COL6A2 ZNF43 SERPINA6 GNAI3 COL5A3 AMY2A DUSP2 ADNP2 STH ZNF133 ST3GAL3 NRL SPTA1 RAB11B COL4A2 CLASP2 JADE2 TPRA1 UCP1 LRPPRC MLF2 HK2 MLLT10 MYCBP ZNF333 EDDM3B SPHK2 MBIP TSBP1 KIF12 TMPRSS4 PPAT PDZRN3 TONSL CILP CXCR3 KCNJ4 DNAH7 H2AP MACROH2A2 CAMK4 CD59 ADARB2 NCBP3 PEX6 PRKAR2A SLC26A7 CYP3A7 SPTLC1 MTG2 ENOX2 MYB DMPK KRTAP13-1 NR3C1 ADAMTS5 POU4F1 NLRP3 TRIM56 GDPD3 CEBPZ ZNF285 UBR7 GRIN2D DPY19L4 NCAN NDUFA11 BCLAF3 ZNF599 PARP2 MAN1A1 IKZF4 RDH16 PACRGL IGFBP4 ACSM3 CCL11 COL4A3 GAB1 LUZP4 CNNM4 ZC3H13 VAX2 MCM7 ZNF219 ZNF215 PIKFYVE IGF2BP3 WIZ NHSL1 SNAPC3 KRT6B EHBP1L1 SMARCC2 AP3S1 SLURP1 ZCCHC18 AP1AR SGTA RANBP2 TFF2 ANKRD13B ZNF12 ANP32E PPP1R18 CDIPT CD4 DDX52 PSAPL1 CPLX1 CARD10 POLR3G SIX6 OR10H2 SDHAF3 DDR1 PPWD1 ZNF474 LRRC20 CCDC9 GSC2 TJP3 KCNH6 DHX30 PPP1R12B KDM2A CPB1 ZKSCAN3 SLC6A3 VPS26C ALDOB DRC10 CREBBP ATG9A SCRT2 BPIFB6 KRT4 ANKRD11 ZKSCAN8 CSNK2A3 LAMA1 ABCB9 TAL1 ZNF138 PDIK1L ANXA13 TANC2 PTPRF TNFRSF1B PIGF AP1G2 BET1L SEMA3D NAP1L2 PTH2R MFNG ZKSCAN2 HERC3 LIN9 CDC14B CCNC NDUFB9 XYLB ALKBH1 MAL ADAM2 KDM3B HMGB2 RAPH1 CSRNP3 COX18 PHOSPHO1 TMEM81 GOLGA5 DHX16 AHSG GJD3 B4GALT6 SENP6 ZFP37 NCBP1 MESP2 MSL1 PITX3 RUNX1 ADRA1B MDC1 PLAC1 EMP1 ARHGAP20 E2F4 SLC11A1 IWS1 ARID5B FBXO17 RBM33 CRABP2 MYNN ATE1 MTA2 PTP4A1 TBX3 FGFR1OP2 TMEM139 TMED4 CHAF1A KLK10 THAP10 RPL3L STIM2 LAD1 MYO10 CASK CCDC137 FGF22 SIPA1L1 CLIP2 RRN3 MXD1 ZNF550 MAB21L1 CCNP GAK MRAP2 PPP2R5D HOXC10 LAMA5 ZNF644 MTUS1 ZNF221 SPECC1L NTPCR CARD9 ZNF665 TAF4 ATP5F1A SUCLG2 NCAPH PWP1 IGF2BP1 LONRF1 EPHA8 MLPH OSBPL6 AQP10 BHLHE40 LHX5 CCDC15 SOWAHC CDC23 GRK2 MGAT1 TIRAP GTF2H3 FCGR2B NOVA2 COX6A2 PRPF38A WDTC1 ECSIT CACNB4 NOTCH1 EPO UBQLN4 RGP1 ATXN3 DPP8 ZNF354A CLASRP EZH1 IL21 UBE2O NMD3 CDKN2B MGST2 PXMP4 KCNE1 CNOT4 SGSM2 PCDHGA8 SANBR PACSIN2 SGCD NAALAD2 C14orf93 LUC7L3 JMJD6 CARD11 TGM2 CYRIB GJC1 DAZAP1 RAD51AP1 MEOX2 CSN3 TGIF1 AGAP1 POU6F1 SCAF11 WRN POLI DUOX2 MTX2 ABO CIB3 ZBTB21 TMPRSS13 KDM5D CUEDC1 GPN3 CLK3 PHETA2 RICTOR XIAP TM9SF1 DCP1A WDR3 MBNL1 NR6A1 NPEPL1 TRIM28 ERCC4 SPIN1 NFKBIB RND1 AASDH CASR ZNF154 TSR1 SWT1 CHST8 ZNF711 BLZF1 TFPI SMO DEFB119 CTSG PLAGL2 SGO1 ZNF75A SPNS2 LUC7L2 SLC46A3 SCN1A RMND5A CP RBM34 ATP2A3 FOXP3 LGALS13 AFF4 ARAP2 AAAS MPZ ATP8B1 ZNF345 STUB1 AIMP1 GRHL1 KCTD14 AK9 FAM114A2 IL1RAP TRMT2A TRIM24 SMARCB1 JMJD1C HAVCR2 CEACAM4 MED1 ZNF337 KLHL23 PRPF31 BTN2A2 UGT2B11 CCER1 ANLN MED25 ZNF772 ZNF83 KAT7 EREG CEP76 CHRM4 PDGFB ZNF546 HDAC6 ZNF211 MAB21L4 HOXD13 WNT6 CBY2 OR11L1 PGAM2 ELL XKR8 EIF3M CD3E CACNB2 BHLHA15 CASP5 MYO6 TMEM123 GATA1 NOTUM TPX2 KIF2C AGPAT2 AP1M2 MKKS C22orf31

Column: 41419_2023_5788_MOESM3_ESM.txt--Unnamed_59
Caption: on five independent GBM expression datasets for all the human TFs [33] (Supplementary Table **S2**)  Supplementary Table S2
Genes (1028): CEBPD ZNF549 C2CD4B ARHGEF19 POU3F2 MTX3 PTPN14 ZNF8 PRPF38B MICU2 NASP ZNF529 KAT6B BCLAF3 TRPM2 SUGP2 ADGRA3 ACTR8 ZNF709 PRDM13 ADAM30 THAP10 ZNF488 CENPQ IRX4 LDB2 TMEM248 PPT2 REPIN1 IRF4 BAG6 EN1 RHBG YTHDC2 EXOC2 SKIDA1 HMGB2 PDCD10 TSPAN15 TMEM59L UBE2K PPFIA1 UBC CYP46A1 PTOV1 PRDM11 HOXA7 INSL6 FUBP3 SLC2A10 PPP4R2 ZNF573 ACAD8 SSBP4 HCLS1 INSL3 KCTD5 UNC93A POLR1G DHRS12 DNTT SMC6 RPS6KA3 MSX2 TMED1 LAMTOR3 KLHL2 PTPN12 CCL16 NOL8 CALR PRAMEF8 NSG1 SHMT2 SMC3 PCDH8 CDC34 TECTA ZNF133 ACTB JUN CACTIN AOAH BASP1 TUT7 CACNG3 MLPH HDAC9 TSEN54 FOXN3 PAK4 ELMOD2 SCAMP4 ZNF174 COLEC10 NFASC IFI30 OPA1 AKAP8L RAC2 ZNF654 ZMYM4 GUCA1B PAIP2B VAT1 NTRK3 HOXA4 SAMD15 KRT6C EPCIP CIMAP1D VEZF1 NAA40 ZKSCAN7 SLC16A10 TRMT61A ANKEF1 SFMBT1 CTCF PHYH SMAD4 APOL2 APBA2 COL5A1 IMPA2 NUDT4 CHERP ZNF577 ZNF610 CYP7B1 ZNF804A RIC8B NCR2 BCL7A CCNQ TADA3 HCN4 GLMN OLFML1 CUX2 OR2B2 SNCB SMARCC2 TTC4 MEGF8 DNMT1 N4BP2 R3HDM2 TCF7L1 SRPK1 ZCCHC8 DNALI1 SLC6A3 EVX1 TMEM31 NSFL1C RPGRIP1 GPX7 SLC37A3 DDX3X ZNF283 CCDC69 KIAA1958 TBC1D25 PHF3 LATS2 C5orf15 ELN SMAD6 CEP63 OSBPL3 ELAC1 LYG1 LCE1B SEMA5B PHOX2A JAG1 CASZ1 ZNF614 YLPM1 DRAP1 HOXC11 ZNF423 CPOX ARC CTSL FTCD RIT1 CDCA2 RAPGEF2 IL22RA2 PGRMC2 FOXM1 CSF3R TBX6 TP53I11 MDH1 TRPM3 MBD1 SUCO ACSS3 SLC25A10 HYI CASP3 TPSD1 ZIK1 ZNF232 LYZL4 RAD51D ABCC10 FBXL12 ZBTB44 USP48 ZNF227 CCDC28A KHSRP FOXH1 PAGE4 FRAT1 NANOGP8 NSUN6 PIGZ CRK ARF6 AMN1 UGT2B28 FAM76A RHBDL1 SLC35A2 PACRGL COG2 SLC25A28 SH3RF1 ZNF621 TGS1 FSHR CSPG4 RAN ASTN1 ATG4C FCGR2A TXLNA PTPN22 PWP1 DCUN1D2 FOXA1 GPER1 ABLIM1 ASGR2 PPP3CA OR2A14 ACSL5 H2AP FCGR2B TMEFF1 ZNF490 RASGRP1 RNF34 ADHFE1 ZBTB34 NAP1L1 OTUD7B POU4F2 MYO5C BCL3 ZNF253 HMGN1 MTPAP SREBF2 ZNF85 PNCK SLC7A4 URGCP CA1 CCDC93 PROM1 BPIFB6 MRM3 PARP2 SHE CYP4F2 HSPA4 ZNF334 SETD6 TBC1D9 NPAS1 PCDHA1 AGPAT2 ATP4B BMI1 NOS1 ALDH1A1 IFI35 CABIN1 G3BP2 NOTCH4 SHANK2 KIZ HR CLUL1 LMAN1 ZIC1 CDK9 KLK15 CANX UBE4A TAS2R19 GLP1R MDFI ZNF711 MRPL53 PRDM1 CHD7 ZNF547 ODR4 MYO1D DNAH3 MGAT4A ZNF569 ZFP64 DRP2 PLCH1 GIMAP8 AP3D1 LTC4S CLIC2 SLC9A9 CTSA NR2C2AP GTF3C3 TPTE MFF ERLEC1 ESRP2 HYAL2 PAGE5 RPAIN TRPM6 CDKN1B LY6G6C PRSS8 SEC24A IL6R MIA2 ACP1 CHD9 LRFN1 KRABD4 ALLC IKZF2 CALHM2 ZNF251 TAGAP POLRMT EYA1 ACSBG2 B3GAT3 MYCL KIF12 LRGUK SUZ12 GRHPR ETV6 NUCB1 AK8 ZNF430 HPS4 SCEL SLC38A11 FBXO28 B3GNT4 GUSB FNDC3A E4F1 MIER1 ICMT NRIP2 TBX1 EP400 ARFIP2 DOT1L FANCE NEB BCAN ABO PATZ1 CCND2 SART1 HES7 RNF4 NRCAM ZNF566 FAM120C BPI SEC61G SPSB3 SAFB2 CPT2 ACAP2 CCNP ELOB TATDN3 CALCOCO1 CRAMP1 PTX3 FYB1 TUBGCP3 FLT1 HSBP1 HOXA1 CREBBP RXFP3 SOX3 TSKS DPYSL5 GNRH2 TENT4A PRR5 LTB ZNF440 CYBC1 DPF2 SUN1 CHD4 DHPS C18orf21 PRDM2 RPUSD4 NCDN CAV3 LIG4 ACTN1 IGSF5 NUP93 NR2F6 ALPI FOXN1 MYH2 PIGX PEX10 IPO11 SH3BP5L PTCRA TNK2 ZNF546 SNX27 MEX3C DFFB ABI1 EIPR1 TTC17 LRRTM4 C1QL4 HIC2 ZNF875 TWNK UGT3A1 H4C2 QRICH1 BCOR ZNF320 MLLT11 SHROOM2 THSD1 DCSTAMP ZNF572 SLC26A6 CSF2RB ZNF300 TPRA1 IL17RA KLRG2 POGLUT1 SLC12A3 NLGN1 ZNF383 SPATA16 TYR GPHN ZNF101 HEXD CLIC1 YES1 SPRY2 NETO1 LYST CHRNB4 GAB4 AP1M2 NOTCH2 TNS4 DNASE1 TRIM8 STARD8 TEDDM1 ZNRF4 LEAP2 FSTL1 CLCN7 SLC2A4 KIF4A AXIN1 OR1D4 CYP2C8 PRPF40B ZNF17 VPS39 IL16 CXCR5 OR1D5 NKX2-2 POLG TRMT13 CCDC124 CSAD UIMC1 OR10C1 CCDC78 SPTAN1 SMARCAD1 CCNB1 TCF19 SLC25A36 KDM4B TSHZ1 CTDP1 AASS ZMYND8 SLC47A2 CPLX1 UBN1 OLIG2 RETREG1 DPY19L3 TFF2 NOLC1 GPBP1L1 RAX PDGFD LPP COL6A2 GOLGA2 SRCAP TSNARE1 ZBTB6 SPINK7 ZSCAN5A ASH1L CPA2 LCE3A KCNB2 RWDD2B DEK CATSPERG ATN1 FASN GPATCH3 CIMIP4 HOXA3 SYT11 ALDOA HIGD1A AFF1 CEP68 RHAG SKP2 POLG2 DSTYK CCDC112 ASPG TGFBR1 NR6A1 ANO2 INO80 PRNP KLHL27 SLC35G2 PTPRS HAP1 CST5 SS18L1 CST1 IER3IP1 APBA1 NEU4 CACNA2D3 RSAD2 SLC2A4RG APOM ZNF277 GATA1 ELK4 LMAN1L SF3A2 ZNRF1 TSLIG3C ANG CASK IBA57 MYBPC3 SELPLG CNOT7 ZNF302 GAB1 RNASE4 ZDHHC22 KCNJ5 CLC ACBD6 KCNAB3 CYB5R3 ACOXL SPP2 HDX EXOC5 RWDD1 SH3BP1 FAH CCT5 EIF1AD R3HDML KCNK15 ALG12 CSMD3 ZNF260 BSG SIK1 FOXRED2 ANXA9 CALML5 IFI16 STON2 KLK3 CEBPE PRRC1 KRTAP4-3 UGT2B10 SLC17A2 TIMELESS ZC3H4 NKAPL RBBP6 ZNF416 CMTR1 IMPDH1 NLGN3 OFD1 NFKB2 C1QA MBTD1 B4GALT5 PAPLN SYT13 G6PC3 ARFRP1 RIPPLY3 APOBEC2 GABRQ CCDC8 PPP1R26 KLK14 GTF2F2 TMEM131 IFNL3 SPIN1 CDX4 ZNF670 ALG13 ZNF222 ACTL6A EBF2 LSM14A STS AICDA MPP1 IMPDH2 ALDH3B2 CAMKV ALOX12B STX3 ABCA3 YTHDC1 UCN3 C2orf42 AMN PDIA5 ZNF775 ZNF264 RABIF DNAJC25 PDE4D RC3H1 ZNF558 CAMSAP1 PUF60 METTL13 SERPINF2 PIK3CA ADRB1 ZZZ3 LAPTM5 INHBB PCNT ZNF425 CPSF4 VAMP1 GGT6 F12 MISP NUP58 PCNX4 PHLPP1 PPM1F RBX1 SH3GLB1 RBMXL2 CLGN PCMT1 ZNF319 RPH3A OGDH GDAP2 EMP3 TEX15 HBP1 CDC25B PRELID3A CLDN17 NDUFB6 BMP10 TXLNG CIZ1 PLD4 MYEF2 DHRS2 LSM5 TMEM218 LAMP1 ATAD2 NPAT UBQLN4 CLASRP FAM114A1 CLCN2 FAABTP MS4A3 SULT2A1 TAL2 CRYGB ZC3H14 DZIP1L PHKG1 ZFP36L2 IDUA FAM32A EDC3 CTRC NXPH3 MTHFD2L SLX4IP SMIM12 CARD14 ADGRB3 TFDP2 RBAK ZNF236 SPAG5 MYO5A CCDC149 NECTIN3 UBR3 TRA2A PSKH1 H4C13 TIMM17A PDS5B NOB1 FHOD3 CADPS CST2 TFAP2C GCFC2 KIF1B MYO16 USP24 FEZ2 HROB SCRT1 AMELX AAMDC MDGA1 CRHR2 CMTR2 LRRK2 SHANK1 TTC12 LMNTD2 THAP9 SENP6 C4BPB BAHCC1 PML CRYAA GABBR1 C8orf34 DPP4 CDKL2 CCL22 RTN2 BRD4 TBC1D5 HIPK1 KMT2C TDRD3 HSD17B1 PPM1B INTS2 NIPSNAP1 PIAS4 DGKB EPHA1 HBM ANKRD36B UBR2 ERICH1 ALDH8A1 CSTF1 STOML2 ZFP28 DENND2A EDEM3 LRTM2 LHX3 PARD6A ZNF669 SNAPC3 INTS4 CARMIL2 ZBED3 REST CASP8AP2 PRSS58 DMXL1 DENND1B CER1 CCT3 YWHAZ GUCY1A1 DZIP1 CKMT2 COLGALT1 TIE1 GNB2 ZNF326 VSX1 YPEL2 AARS2 TRIM3 YWHAB ZC3H6 IFITM5 ENPP7 TCERG1 SGMS1 SUPT16H CXCL8 DNLZ KIAA0319L ASCL1 CDC50B AMY2B FUCA2 HEXB TENT2 NPBWR2 LCN2 BBS4 EBF4 IFITM2 DIAPH1 CNR2 NR2E3 CHRNA2 RIMS3 RFESD CD244 ADH1C APOL5 RB1CC1 BTBD2 FOXI1 TOMM34 HNRNPH1 NRG2 KLRC4 PMM2 DNASE2 AKT2 SERTAD1 GAN CEBPG SETD5 POLD1 PDX1 ACSL1 PGAP6 ATAD5 ZNF419 NFAT5 NOP2 KIF3B MOB1B SRMS MMP14 GPR83 TIGD1 LCA5 CRY2 ZNF211 SPPL2B TEP1 DGCR8 FAM3C HDAC5 ALB ADRA2B BCL2L11 DKC1 ELF2 TANC2 SLC34A2 SYTL4 NPDC1 PBX2 SNRK TFEB ALOX12 ZMAT2 TBC1D24 RIDA CFLAR ZNF426 LRP1 CNNM1 EVL OR4L1 TPM4 IQGAP1 GAK HNRNPR RUSF1 PTBP1 EXD2 RMND5A ZNF562 HOXC4 VIM JMJD6 TCP11 DNAAF2 FIZ1 IGF2BP1 FOXJ3 CDC42BPB ZNF575 NRBP1 CNOT3 TCF4 ZNF304 TRIM24 SAMD11 USPL1 KLF16 TRIML2 TM2D2 ADAM20 BCL11B MAU2 NR1I2 USP19 ZNF92 ZSCAN32 SLC23A3 SLCO3A1 TRIM32 PDE2A NAP1L3 BOP1 AMBP NFYB MSL1 TOM1L1 NAGA ADNP ZNF391 HNF4A ZNF789 PPP3CC DENND4B ZC3H11A NUP37 RNF138 PPP1R14D FZR1 PSG2 ORC4 A4GNT HNRNPH2 ERCC6L ACSM1 SFSWAP MYH9 ZNF485 FOXO1 TMEM217 MMP11 ZNF774 TSSC4 ZKSCAN2 CLP1 ALDOB CIAO3 HOXA11 HCFC1 MICU1 TCEAL1 LPGAT1 ATP9A

Column: 41419_2023_5788_MOESM3_ESM.txt--Unnamed_60
Caption: on five independent GBM expression datasets for all the human TFs [33] (Supplementary Table **S2**)  Supplementary Table S2
Genes (1008): EVA1C HES7 B3GAT3 CLK2 IQSEC1 WIZ S100PBP CEP97 KIZ ZNF468 MVK PDPK1 FAM193A ZNF77 PRMT2 ASPM ZNF677 CHST10 H4C3 TP63 SLC30A9 ATP6V1H TMPO SLC25A40 PKP3 KCNN1 ESRRB SLTM HRH3 HENMT1 PGLYRP2 LMNB2 ZCCHC8 KAT6A CLIP2 COL13A1 ZNF8 PCP4 KRT33A EPHA1 CCM2L BPTF LZTFL1 TOX3 PCDHGA7 KIF20A CDHR1 TSPO SKIC2 MAPKAPK3 WDR6 VRTN CNIH4 ANKHD1 CDK16 SNX16 KRI1 OR7C2 LY9 LTB4R2 ANKRD2 ALKBH4 MORN4 ZFP90 SMPD4 CBX4 CCL25 BCDIN3D HEY2 ZNF35 NFRKB RTL10 CEP68 FTSJ3 CDH12 NLGN2 APOBEC1 RXYLT1 SHANK2 NPPC ZACN ZNF417 ZNF443 CFAP69 CYP26A1 SEMA6A LRRC28 MTCL1 CFAP263 UBA2 AKAP8L ZMYM3 SYDE1 STRBP CCDC137 KATNA1 PPIP5K2 ZC3H4 PRPS2 RAB1A RNF5 LOXL2 ZZEF1 ZNF304 ADNP PMAIP1 ZNF675 RNF185 DGKQ NFKBIL1 FIGN TCF4 SENP7 GLMN DTX3L TBC1D9B AGPAT3 GNG12 ESD SYT2 DGKZ MAN2C1 PNKD EID2 CALML5 ANKLE1 PRX NUP62 NAIF1 NRG1 RBAK KDELR3 KHDRBS1 HOXC10 DYNC2H1 QTRT2 ZNF205 RRAGC MYNN TAS2R4 ALDH3A1 PLEKHN1 TRIO CTSC PRKAR2B GABRQ REPS1 DAPK1 SIX5 RABL6 CEACAM5 TNFAIP8 PER1 SLC13A2 ZNF586 RFC3 IFIT2 NYX CCDC82 ELAVL1 NOL7 PCDHA5 NKTR PABIR2 CCL24 CACNA1F SLC9A3 APOOL TCEA2 EEF1D SCN5A NEK4 CDRT15 ZNF585A BMX FAM120C NPAS2 TFAP4 PIP5K1C DDRGK1 CLDN1 TBC1D4 HK2 ZAN MED25 RAPGEF6 CXCR3 GALNT2 CBLC ZNF627 ECT2 DNAAF2 TRAF7 ABCG5 GPC2 NPBWR1 TLR4 DNAH11 CLDN17 CAST TRAP1 POC1A HILPDA SFRP5 ZNF565 TTC19 RNF11 MAGEH1 SLC16A2 ZSCAN9 AHCYL1 DCN CPN1 ADGRL1 ZNF821 CTTN MYL11 NUAK2 PTPN11 ZNF600 SAP130 SRSF11 HOXC13 NLE1 KLK1 HOXA10 NDUFAB1 ZNF711 OLIG2 FOXD3 PLCB1 ABCA1 GCNT1 RITA1 TMEM259 RNF113A OR10J1 GH1 TRIM23 MLPH MCM10 ARR3 PPOX MECR SLC34A3 SLC22A12 PKN2 ANO8 FNDC3B CYP11B2 KIF3B ZNF875 CRISP2 RAC1 MYLIP TRIML2 GTF3C2 NMNAT3 TLE3 CIMAP1D RNFT2 CENPU TRMT5 SOX9 ETNPPL ITGA1 RFX2 SHC3 HNF4A FAM47C AP4M1 CLEC9A GTF2I SLC22A6 ZNF444 ZBTB47 APOA2 TRIM28 CFAP410 CYP4F12 KNL1 ZNF227 POLR3C PROX1 PQBP1 NDC1 RAB43 KIF4A ZNF573 TAF6L IGFALS LRRK2 BSPRY KDM4D CCDC167 STAG2 MYH8 POGK YWHAE FASTK ODF4 GCC1 SMARCA4 ADAMTS12 TSPAN3 HEATR6 TPMT SPC24 INTS8 SLC47A2 TRIM55 CIB4 PRAP1 AP1M2 NOTCH1 RSU1 CACNG3 EBF4 DNAJC8 RNF180 SEMA3D AMPD1 CSPG5 SLC67A1 SMAD4 NAP1L3 UBE2B LAMC2 ERI3 DPH7 NKX3-2 OLFML2A OR51L1 ULK4 VN1R1 HNF4G AANAT TASOR2 HIC1 GATA5 IFRD1 ART5 SORCS3 NUTM2D ORC1 MMP24 OTUD1 LSM3 IFT81 RTN4RL2 BUB3 RUNDC3A MON2 CRYGN CCP110 PRPS1L1 TSHB SH2D3A ARSD CD2 GIMAP2 SHOX2 NFKBIA C4orf36 GFM2 B3GNT7 OR2G2 DDR1 MPPED2 TMPRSS15 FAM117A TTLL12 ARFGEF2 PKLR GPATCH4 ZNF623 ACAP1 NAT8 GATM TBC1D24 ZNF512B RCOR3 SORT1 ABCC3 CCDC9 EZH2 ALPP ETV2 GOSR1 SLFN12 SCNN1A ARID1A LBH SFRP4 DBNDD2 DHX8 PPP4C ALMS1 OSTF1 CASK OR52E4 ARHGAP6 ZNF530 LSS RMP64 SESN1 FAM234B RAD51AP1 TUBE1 TCF15 ZNF222 SMO HP1BP3 GALNT13 S100A3 CCNF XPO4 ETV7 ANP32A TMOD4 SLC6A14 ZNF337 RPIA S1PR1 SNRNP40 TMEM161B DICER1 SCRT2 ZNF773 ELF4 CPLANE2 TSPY2 ZNF195 WDR33 CENPE SMG5 ZNF354A COX15 ZSCAN26 TOP2B PLAT ARHGEF26 AURKC ACP5 FOXI1 ARNT B3GNT3 HSP90B1 DVL2 KCNA5 CRLF1 TUFM ESCO2 CA7 MXI1 PBXIP1 SOCS3 PDZD7 KLC3 ID1 NFIX STXBP4 IRX5 CDC42BPB OTUD7B MRPS28 TRO PPFIA1 ASB7 RAB11FIP2 CAVIN3 PCSK7 ZKSCAN5 PHC1 TAOK3 RCE1 PGAP3 EFS TNFRSF1A NRF1 CXCR5 EFHC2 H2BC5 CCDC63 CNOT4 KANSL1 PPP1R8 MYH10 CTSL C5orf22 SUGP2 HNRNPA0 MED12 SMIM7 NOS3 AATF KCNH6 TNFAIP2 TERF1 GNRH2 DNAJA3 A4GALT TRAF6 ZNF532 TMEM204 SREBF2 SYT12 GTSF1L FGF21 ZNF19 BEST2 ABCC2 RYR2 KAT6B PCGF2 MATN1 IL17C ZNF223 MMP1 MTMR8 RTEL1 DIDO1 PRSS3 DNM2 SIK1 PATZ1 ADRB1 DMPK TSPAN5 PAK1IP1 ZBTB44 ERBB2 SPIN4 ATP9B LSM14A DOCK3 C2CD4B WDR59 HOXB3 GAPDHS ANAPC1 ZNF793 CALD1 SH2B2 PHKG2 NAP1L5 CTSZ UGT3A2 NRBF2 IRF5 EPS8L3 PFKL CREB1 COL6A1 PVR TIGD7 ATP1B2 CRY2 CD1A RALYL DSC2 CHRNA4 MEAF6 CENPM RANBP17 TSC2 SOX11 AFF1 AMMECR1L CCNP SCUBE1 KCNIP2 NEMF SGO1 NEURL1 PTGIR PCNX2 IPO8 ANKRD13B KPNA3 RNF125 SLC26A11 UCHL5 EID2B ZC3H11A POU6F1 NUP50 FMR1 COL4A1 AKT1 VPS13B CA9 CASR DOT1L SPARCL1 YARS2 CCNT2 MTF2 AKAP13 SMAD1 VPS13C PID1 SNX22 NUP98 MRPL48 CASKIN2 TOR1AIP2 H2BC3 ANAPC2 CLDN3 SLC4A2 FMN2 PAPLN HSCB ZNF266 TRIB2 PNISR MCM7 OSBPL8 SLC66A1 ERGIC2 SLC22A3 C6orf163 TMEM52 ZNF274 ACAD8 MEAK7 IPO4 HNRNPA1 EIF2AK1 DTNA ZNF678 STXBP2 CYP2A6 KRT23 ACTN4 TMEM158 ALPL CYP7A1 DDX27 ERMN TRPM1 PKN1 AKAP8 PRR15L CDH2 PDE6A SBNO1 CSF3 CRB1 TSTD2 COPS9 AQP2 SNAPC3 ASCL1 NAP1L1 MAD2L2 GTF3C5 TRIM22 ZNF507 DLGAP4 NFYB NOD2 REC8 DLX6 ZNF787 HSPA4L VIL1 DLGAP1 ALOX15 ADRA2B ORM2 STRN ZNF638 CYTH4 CLASP2 E4F1 NUCB1 ASAP2 LSM7 CHORDC1 PURA DRC8 ALG13 NKAIN1 ADORA3 PCDHGA9 GJA10 SOX4 DUSP1 MAP3K11 ZNF334 SACK1E UGT2B11 KCNJ11 SLC38A6 METAP1 ERBIN MYOD1 ZNF429 GPR52 GLYR1 SOCS5 ZNF614 ZNF813 GCN1 CRYAA SOX3 BCLAF3 ACTL7A HDAC7 OLFM3 SLC38A5 SCUBE2 RAB5B GNAI3 TRIT1 NXNL1 PLK1 PCBP4 IGF2BP1 HLX SLC18A1 SNTB2 SLC22A14 EPHX3 OR2W1 CLEC14A ZNF470 EXOSC8 PPP2R5E ANKAR OR8U3 POLM ZNF624 ESRP1 LRRC75A CIDEC CHML DCLRE1A NPTN ADGRE3 INSR SLURP1 ZFP41 HES1 FAP SPOCK2 JOSD2 PDCL NR1H2 MEX3C CRX TAF1B UNC50 ZNF383 MTERF2 SHISA2 COL6A3 ACTL10 OBI1 ANXA2 NSD2 GRINA FASLG GLE1 TUBA8 GATA1 CRYGC SMARCB1 RIOK3 ORC4 CRAMP1 ZNF480 ZNF564 LDLRAD1 RXFP3 SETD5 SUPT16H SRSF3 TNFRSF4 NUP107 VANGL2 TAF2 HOXD11 CDH15 JAG1 CLDN19 GOLGA1 PAX5 NAA16 TRAPPC2B CYBC1 SATB1 GSPT1 SSTR1 C10orf88 SERPINB8 ZBTB43 NOCT DIP2A ARPC1B ZNF710 ZNF689 RPL3L MERTK HDIP1 MTSS1 IL10RA STK11IP HDAC6 PHF20 TMED9 ASCL2 UCN3 WDR7 PARD3B CBLB CDK3 ZNF500 ENG TPRA1 ZNF211 ADK AUH PALB2 SEMA3A MMADHC NRXN1 ZNF3 RHOT2 HOXB8 ZNF493 THRA ZNF704 POLD1 BORCS6 NODAL PPP1R12B NR3C1 ALG2 PRG2 ZNF557 CHAF1A SLC25A47 ZBTB7B DSEL ALKBH6 MTA1 RAF1 TMPRSS6 NANOGP8 RARG LILRA4 FASTKD1 APBB1IP FASN ALDH3A2 FLT4 BAAT ZNF563 NCKAP1L ZNF140 TOB2 C1orf52 ZNF599 ENPP7 ANKRA2 TNFRSF9 F8A1 EPPIN ZNF763 PGF CXXC5 ZSCAN2 ZKSCAN8 TNFRSF1B NOL4 GSTA4 ZNF439 CETN1 SET YY1 DAXX LMTK2 CREB3L3 ASAP1 AKR1B1 TUBB CA5A SWT1 MED23 IL6ST NR2C2 POU2F2 HMGN3 SLC34A1 MUC5B MAFB PAK4 CLIP3 RBM42 TARS2 ATG14 ZNF146 MKRN1 UBE2M CBS CCNDBP1 ETHE1 SLC25A21 RTN4 TNKS EFEMP2 DDX42 PDIA5 DHX9 PFN1 LIFR ART4 SFT2D3 TIGD5 RPS3 CCR9 ZNF84 LUC7L3 NR0B1 NUMBL AMY2A KYNU JRK C1orf116 PNMA3 CHL1 LRIF1 PROSER1 CEMIP CASC3 S100A13 RDH16 ALOX12B CEACAM3 NOC4L PRKAB2 C2orf68 CREB5 SOHLH1 IL21 CCDC93 CEP192 EFHC1 TMED2 PLAUR MAFA APOA5 PROP1 RAB27A FBXO28 NMUR1 PDLIM5 LRP1 ZFYVE16 GPLD1 ZMYND11 KCNMA1 ZC4H2 NRG2 INF2 CFAP45 MAML2 POLR1B CPM UNC5C SOX30 UBQLN4 NFE2L2 KCTD9 TCAP TRIM33 CD6 B3GNT4 WARS2 NFAT5 GLYAT CHD1 CDV3 KRTAP1-3 ZNF264 PLCB2 CHTF18 MRPL44 ZNF566 TUT4 FKBP8 SLC12A3 ZNF519 NUP58 KCNH5 CEP170 SCAF11 KLF1 GANAB NAA35 ZNF721 SBK1 PTPN4 LAS1L SUCO
